Paper: PMC12345319
Source: Rummagene, which extracts columns of genes from supplementary tables. Genes are given as human symbols even where the study used another organism, and not in the table's order.

Column: mmc1.pdf-0-Unnamed_0; mmc1.pdf-1-Unnamed_0
Genes (36): AJAP1, AKAP12, ALOX15, ASPNAT, CACNG6, CDK15, COL26A1, ESM1, FBLN2, GATA2, GGT5, IL34, IL5RA, KLHDC7A, KRT5, KRT81, LRRC26, LYPD2, MPPED2, OLIG2, PKDCC, PMP22, PRSS22, PRSS33, PRSS35, PRSS41, PTGDR2, RIMBP2, ROR2, SIGLEC8, SLC16A2, SLC4A10, SPMIP5, TENM4, TENT5B, TMEM132C

Column: mmc1.pdf-2-Unnamed_0; mmc1.pdf-3-Unnamed_0
Genes (42): ADAM12, ADGRG6, BCAM, CCL23, CDHR1, COL6A1, COLEC12, CYP11A1, CYP7B1, DBNDD1, ENPP3, EPHA2, FAT4, FEZ1, FGFR2, HBQ1, HDC, HRH4, IGFBP6, KCNA5, KCNK10, KCNK17, KIAA1549, KRT86, LDB2, MMP28, MYOM2, NOG, NXPH4, OBSL1, P3H2, PGBD5, PLAAT5, PLD4, SCARA5, SLC29A1, SLC2A10, SOX7, THSD7A, TNFRSF21, TRIM51, TRPC6

Column: mmc1.pdf-4-Unnamed_0; mmc1.pdf-5-Unnamed_0
Genes (39): ADAR, APBA1, B2M, BMX, CACNG8, CD163, CD207, CDC20, CDHR5, CHGA, CNN3, COL13A1, COL5A1, CXXC4, CYSLTR2, DNTT, FAM151A, FAM3D, FAM8A1, GBP7, GPER1, ITGA1, ITGB8, LGR4, MEIS2, MT-CYB, MT-ND4L, NRCAM, PCDH1, PLLP, SEZ6, SFRP2, SHD, SLC45A3, SLC7A8, SMOC1, SMPD3, SPNS3, TPBG

Column: mmc1.pdf-6-Unnamed_0; mmc1.pdf-7-Unnamed_0
Genes (31): ACOD1, ARFGEF3, ARHGAP29, BMAL2, CASP5, CDC25C, CETP, CLEC6A, CLSPN, DEPDC1B, DOCK4, GDF15, IL17REL, INSC, ITGA7, KCND1, KIF2C, LOC102724971, LRRN1, MEDAG, MEIS3, NCAPG, PML, RGS1, SAT1, SEMA6B, SHISA5, SLC2A5, SP100, TASL, VCAM1

Column: mmc1.pdf-8-Unnamed_0; mmc1.pdf-9-Unnamed_0
Genes (26): ANOS1, AREG, CACNA1E, CEND1, CKS2, DDIT4L, DMC1, DTX3L, ERVW-1, ESPL1, EXO1, G0S2, GINS2, IFNG, INAVA, KLHDC8B, LOC400499, MT1E, PGAP1, RAD51AP1, RIBC2, SGIP1, SIPA1L2, TNNT3, TRIM69, TXN

Column: mmc1.pdf-10-Unnamed_0; mmc1.pdf-11-Unnamed_0
Genes (28): ACBD7, CARMIL3, CD274, CDKN3, CPE, DLGAP1, IL12B, KCNE1, KIF15, LY96, MCEMP1, MS4A3, MYO10, NEURL3, NRN1, NUP210L, PPARG, REC8, RPL36A, SAMD4A, SAP30, SEMA3B, SLC22A31, SLCO2B1, SPATC1, SUCNR1, TSHR, UBE2L6

Column: mmc1.pdf-12-Unnamed_0; mmc1.pdf-13-Unnamed_0
Genes (23): ANLN, APOL6, BST2, CCR1, CHST1, COL9A2, E2F7, ERG, GJB6, GNG4, IFI16, LYPD4, MT1G, NKD1, NT5C3A, NT5DC4, PPL, PYCR1, SAMSN1, SEMA3G, SHCBP1, SHOX2, TRIM5

Column: mmc1.pdf-14-Unnamed_0; mmc1.pdf-15-Unnamed_0
Genes (32): A3GALT2, AMPH, APOBEC3A, APOBEC3B, BUB1, CCL25, CCNB2, CDCA5, CLEC4E, FKBP5, FRMD3, H4C8, IGLL1, IL1RN, KCNN3, MAP2K6, MGAM2, MKI67, NDUFB3, NUF2, POLQ, RLN3, SCO2, SOCS1, TDRD7, TMEM123, TNFSF10, TNFSF13B, TOP2A, TRPV5, TXNDC5, ZDHHC19

Column: mmc1.pdf-16-Unnamed_0; mmc1.pdf-17-Unnamed_0
Genes (29): ASPH, BRCA2, CARD16, CKAP2L, DOC2B, ECHDC3, EMX1, ESCO2, FBXO6, HPN, HSPB9, KCNMA1, KIF4B, LIPM, MDK, MS4A4A, MYBL2, MYL6B, OOSP1, OSBPL6, PARP10, PDGFRB, PFKFB2, PHLDA3, RGS13, SLC4A9, SLPI, TCN2, TROAP

Column: mmc1.pdf-18-Unnamed_0; mmc1.pdf-19-Unnamed_0
Genes (28): ANKRD22, ANXA3, AXL, BUB1B, CIB3, CSTA, DTL, DZIP1L, EAF2, GALM, GBP6, H2AC7, H3C4, KIF14, KIF4A, NEK2, NSG2, PKD2L1, PNPT1, PTPRU, S100A12, SCRG1, SKA1, SLC5A9, TMEM119, TMEM255A, TOR1B, UBQLNL

Column: mmc1.pdf-22-Unnamed_0; mmc1.pdf-23-Unnamed_0
Genes (26): BCL2A1, BTBD17, C1QB, CDC6, CNGB1, FFAR3, GPR15, GRB10, GSDMC, H2BC7, H4C4, IL10, INHBB, IQGAP3, LAP3, LOC102723407, LY6G6C, MUC5B, PGF, SERPINB10, SH2D6, SKA3, SLC12A8, STOX2, TCN1, TICRR

Column: mmc1.pdf-24-Unnamed_0; mmc1.pdf-25-Unnamed_0
Genes (23): ABCA1, BIRC5, C1orf226, CDC25A, CFB, FBXO43, GPR42, GPRC5D, HMGB2, IFIT1B, MCM10, MINDY4B, NPTX1, PARP9, PLSCR2, PRRT4, PXT1, RNF213, RUFY4, SAMD9, TPST1, TTK, ZNF608

Column: mmc1.pdf-26-Unnamed_0; mmc1.pdf-27-Unnamed_0
Genes (24): ASPM, BNIP5, BPI, CAV1, CCNA1, CDC45, CLEC4D, COXFA4L3, DDX60L, DRC1, EPHB2, FOLR3, FOXC1, IFI35, KCTD14, KIF18B, MET, MPO, PARP12, PARP14, PLSCR4, RETN, SCN5A, SYCE3

Column: mmc1.pdf-28-Unnamed_0; mmc1.pdf-29-Unnamed_0
Genes (24): AIM2, C1QC, CHMP5, DEPDC1, E2F8, HJURP, HP, HPR, IGLL5, IL1R2, LGALS3BP, LOXHD1, LTF, MIXL1, MZB1, NOS1AP, OR52N2, RIGI, RRM2, S100A8, SLC1A3, SLC26A8, SLC8A2, TMT1B

Column: mmc1.pdf-30-Unnamed_0; mmc1.pdf-31-Unnamed_0
Genes (27): BHLHA15, CA12, CAMP, CDK1, CHIT1, CRISP2, DHX58, DLGAP5, DYNLT5, EPCAM, ERFE, HELZ2, HMMR, HTRA3, IFIH1, IGL, IL18R1, KIAA1958, MND1, MOCS1, NR2E1, PLSCR1, SPC25, TNFAIP6, TRIM22, VSTM2B, ZNF684

Column: mmc1.pdf-32-Unnamed_0; mmc1.pdf-33-Unnamed_0
Genes (24): CDO1, CEACAM6, CRISP3, ELANE, ERICH3, ETV7, GLDC, GSG1L, HOXB9, IGFL2, IRF7, KLHDC7B, LCN2, MT2A, NALF2, NTNG2, PBK, PCLAF, RPH3A, SAMD9L, TARM1, TMEM178B, ZBP1, ZCCHC2

Column: mmc1.pdf-34-Unnamed_0; mmc1.pdf-35-Unnamed_0
Genes (36): ABCA13, ARG1, AZU1, BATF2, BSND, CEACAM8, COL17A1, CXCL10, CXCL11, EIF2AK2, GLDN, HERC6, HES4, HESX1, IFIT2, IFIT5, INHBA, JCHAIN, LAMP3, LIF, MLNR, NXF3, OLR1, OVOL1, PCOLCE2, PLAAT2, PRTN3, RP1L1, SDC1, SEPTIN4, SERPING1, SFRP1, TIPE3, TMEM52B, TNFRSF17, ZFP57

Column: mmc1.pdf-36-Unnamed_0; mmc1.pdf-37-Unnamed_0
Genes (38): AGRN, BCL2L14, CCDC194, CCL2, CCL8, CTSG, DAAM2, DDX60, DEFA1, DEFA1B, DEFA3, DEFA4, DEFA5, EPSTI1, EXOC3L1, FAP, FBXO39, HERC5, IFI6, IFIT3, IGF1, LY6E, MAOA, MMP8, MX1, OAS1, OAS2, OASL, OLFM4, PTGFR, RNASE1, RTP4, SPATS2L, TIMM10, TMEM45A, TRIM6, UCHL1, XAF1

Column: mmc1.pdf-38-Unnamed_0; mmc1.pdf-39-Unnamed_0
Genes (18): ADAMTS2, ANKRD45, CMPK2, IFI27, IFI44, IFI44L, IFIT1, ISG15, NKAIN1, OAS3, OLAH, OTOF, PCSK9, RSAD2, SIGLEC1, SMTNL1, TMPRSS2, USP18

Column: mmc2.pdf-0-Unnamed_0; mmc2.pdf-1-Unnamed_0
Genes (41): ABCB1, ABLIM1, ACKR3, ADA, ADCY4, ADGRG1, ADGRG5, ADM, AIM2, ALDH5A1, ALPK1, ANKRD22, ANKRD46, ANXA3, AP5B1, ARG1, ARL4A, ARL4C, ASGR2, ASPRV1, ATP6V0E2, BACH2, BCAT1, BCL11B, BEX4, BMX, CA4, CAMKK2, CARNS1, CCR3, CCR7, CD160, CD163, CES1, CLEC4D, CNOT3, CPA3, CREB5, CTSW, PFKFB3, TMEM121B

Column: mmc2.pdf-2-Unnamed_0; mmc2.pdf-3-Unnamed_0
Genes (42): C10orf105, C3AR1, CCDC102A, CD163, CD247, CD248, CD27, CD40LG, CD5, CD6, CD7, CD79A, CD79B, CD8A, CD96, CDK5RAP2, CEP78, CETP, CFAP410, CFAP68, CKAP4, CLC, CLIC3, CR1, CST7, CYP1B1, CYP4F3, DAAM2, DDAH2, DGAT2, DHRS3, DISC1, DOK3, DSC2, DYSF, ECHDC3, ELF2, EOMES, EPHX2, F5, FBXO7, MTRFR

Column: mmc2.pdf-4-Unnamed_0; mmc2.pdf-5-Unnamed_0
Genes (38): EEIG1, F2RL1, FAH, FAM171A1, FCER1A, FCGBP, FCGR1A, FCMR, FCRL6, FCRLA, FGFBP2, FLNB, FUT7, GAA, GASK1B, GATA2, GLT1D1, GPAT3, GPR18, GPR183, GRB10, GSTM1, GSTM2, GTPBP8, GYG1, GZMB, GZMK, HDC, HECW2, HOXB2, HP, HPSE, HSPE1, ICOS, LGALSL, PRAG1, RETREG1, SMN1

Column: mmc2.pdf-6-Unnamed_0; mmc2.pdf-7-Unnamed_0
Genes (36): HLA-DOA, ID3, IL18RAP, IL1R1, IL1R2, IL2RB, INSC, IRAK3, KAZN, KLF12, KLHL2, KLHL3, KLRB1, KLRD1, KLRF1, KLRG1, KREMEN1, KRTAP19-6, LBH, LCK, LDLRAP1, LEF1, LILRA5, LIMK2, LIN7A, LMNB1, LRP3, LRRC25, LRRN3, LSMEM1, LTB4R, LY9, MAD1L1, MANSC1, MGAM, MSL3

Column: mmc2.pdf-8-Unnamed_0; mmc2.pdf-9-Unnamed_0
Genes (39): IRAG1, KCNJ15, MANSC1, MAPK14, MATK, MAZ, MCEMP1, MCMBP, MEFV, MEGF9, MGST1, MIIP, MMP23B, MMP9, MS4A1, MTARC1, MUC1, MYBL1, MYL9, NAIP, NCALD, NCF4, NCR3, NELL2, NLRC4, NMT2, NQO2, NSG1, NTN3, OCIAD2, OSBPL1A, OXNAD1, PGLYRP1, PIGU, PLBD1, PLXDC2, PLXNC1, PRR5L, PVRIG

Column: mmc2.pdf-10-Unnamed_0; mmc2.pdf-11-Unnamed_0
Genes (42): ARHGAP26, ARHGEF11, ARK2C, P2RY10, PPP2R2B, RAB40B, RASGRP1, REPS2, RFX2, RNASE2, RNASE4, RNF144A, RRAGD, S100A12, S1PR1, S1PR5, SBK1, SCML1, SDR39U1, SERPINA10, SETD6, SF3B3, SH2D1B, SIDT1, SIPA1L2, SIRPB1, SIRPG, SLAMF1, SLAMF6, SLC22A15, SLC22A4, SLC26A8, SLC2A11, SLC36A1, SLC45A3, SLC7A6, SLC8A1, SLITRK4, SLPI, SORT1, SSH1, STAP1

Column: mmc2.pdf-12-Unnamed_0; mmc2.pdf-13-Unnamed_0
Genes (42): B3GNT8, DMAC1, SAMD3, SKAP1, SMARCD3, SOCS3, SRPK1, ST3GAL4, STAB1, SULT1B1, TARBP1, TARP, TBC1D31, TC2N, TCEA3, TDRD9, TECPR2, TGM2, THEMIS, TIAM2, TIMP2, TLE3, TLR2, TLR5, TMEM144, TMEM204, TMEM45B, TMEM88, TMIGD3, TNFAIP6, TPM2, TPST1, TRABD2A, TRAF5, TRAT1, TRIM25, TRIM51, TRMT11, TSEN54, TVP23C, TXK, UBASH3A

Column: mmc2.pdf-14-Unnamed_0; mmc2.pdf-15-Unnamed_0
Genes (5): UAP1L1, UPRT, VPS9D1, ZNF83, ZNF831
